Paper: PMC3044769
Gene lists read by software from the paper's tables and supplementary files (Rummagene). Names were converted to human gene symbols, whatever the organism studied; row order is not kept.

Column: pcbi.1001090.s003.xls-Supplimental_T3-Gene_symbol
Caption: confirmation were reported for 41; one target was confirmed using two different miRNA concentrations (**Table S3**)  List of our predictions on experimentally supported targets in human with specified initial concentrations. The predictions are made with the same initial miRNA concentration used in each experiment. The targets that are not predicted by our method using the same concentration but predicted with 1 µM concentration are indicated in light blue, and the sites that are not predicted with 1 µM concentrations are indicated in blue. The miRNA, mRNA, and miRNA-mRNA duplex are normalized equilibrium (final) concentrations.(0.03 MB XLS)  Click here for additional data file
Genes (32): BCL2L2 BCL6 BMF BMI1 CCND1 CCNE1 CDC25A CYP1B1 DNMT3A DNMT3B DUSP16 E2F3 ERBB3 ERG FSTL1 HLA-G HNRNPK HOXA1 IRAK2 MAFB MCL1 MET NOTCH1 NOTCH2 PLAG1 RB1 RUNX1 SIRT1 SOX4 TGFBR2 TP63 UTRN

Column: pcbi.1001090.s002.xls-ExperimentallySupportedTargets-Gene_symbol
Caption: target sites for which further functional evidence is available. These sites were manually collected (**Table S2**)  List of our predictions on experimentally supported targets in human with initial concentrations of 1 µM for both miRNA and mRNA. The selected targets sites shown in Figure 2 are indicated in red. The miRNA, mRNA, and miRNA-mRNA duplex concentrations are normalized equilibrium (final) concentrations.(0.08 MB XLS)  Click here for additional data file
Genes (101): ABCG2 ABL1 AGTR1 ARHGAP32 BCL2 BCL2L2 BCL6 BMF BMI1 BMPR1B CCN2 CCND1 CCNE1 CD69 CDC25A CDK4 CDK6 CFH CTNNB1 CXCR4 CYP1B1 DLX5 DNMT3A DNMT3B DUSP16 E2F1 E2F3 ELK1 ERBB2 ERBB3 ERG ESR1 ETS1 EZH2 FOXO3 FSTL1 GJA1 HAND2 HDAC1 HDAC4 HIF1A HLA-G HMGA2 HNRNPK HOXA1 HOXA11 HOXA7 HOXC8 HOXD8 IGFBP5 IL6 INPP5D IRAK1 IRAK2 IRX5 ISCU KIT KLF15 KLF4 KRAS LATS2 MAF MAFB MAPK14 MCL1 MEIS1 MET MTA1 MTPN NCOA3 NFIA NFIB NFKB1 NOTCH1 NOTCH2 NOTCH3 NRAS PAK1 PDCD4 PLAG1 PLAU POU5F1 PTBP1 PTBP2 PTEN PTPRN2 RB1 RHOA RUNX1 SIRT1 SOX2 SOX4 SRF STAT3 TGFBR2 TLR4 TP63 TPM1 TUSC2 UTRN VEGFA
